Source: Rummagene, which extracts columns of genes from supplementary tables. Genes are given as human symbols even where the study used another organism, and not in the table's order.

Genes (576): SPP1, YBX3, UNC93B1, IFITM1, EPSTI1, CIITA, RNASE4, APOBEC3B, TXNIP, APOBEC3F, PNRC1, LEPR, CCNA1, ABLIM3, GCA, SLC16A1, AKT3, EIF3L, ANKRD45, CD163, RET, BRIP1, IRF2, MAFF, HAVCR2, ARHGAP27, GPR37, TNK2, PABPC4, B4GALT5, ULK4, IFI35, GBP2, EXOC3L1, OAS2, NEXN, H2AC6, TRAFD1, IFI44, P2RY6, SOCS2, CCL19, STAT2, VAMP5, ZBTB21, CDK17, MT1F, CLEC4A, OPTN, CIMAP1B, EHD4, PLSCR2, BATF3, TMEM171, GMPR2, OAS3, BCL2L14, ZNF107, IL6ST, MCUB, C4orf33, IFIT1B, MLH3, TSLP, CPT1A, MT1H, MSR1, CRP, LIPC, NCOA7, SOCS1, CA13, MILR1, ANKRD22, TNFSF13B, TNFAIP3, FZD5, AHNAK2, SIRPA, UPP2, HSH2D, GBP3, LGMN, THEMIS2, H2AC18, GMPR, CPEB3, SPATS2L, H3C4, RNF213, IL15RA, LAP3, STING1, TIMP1, CD80, GBP1, TRIM34, GALNT2, PRRG4, SLFN12, HLA-C, RIPK2, ALDH1A1, SERPING1, LGALS3BP, PML, IFITM2, NCOA3, IL1RN, THSD1, CCL5, LGALS3, DHX58, RSAD2, STAT3, TRIM14, IL17RB, MAB21L2, GUCA1C, ABCA9, CD58, OAS1, ANXA2R, CDKN1A, ACSL5, PRKD2, HSPA6, NRN1, APOBEC3G, CTSS, LDB1, IL4I1, COXFA4L3, LGALS9, C5AR2, SLFN11, BAG1, MT1M, CYP1B1, RNF19B, CHMP5, TMEM51, SECTM1, SLC2A12, IFIT3, ATAD1, GK, GJA4, RHBDF2, GNB4, MX2, TAPBPL, IRF9, RHOB, CYP2J2, PMM2, PSORS1C1, FCGR1A, RGS1, SAMD9L, IFI30, TMEM140, APOL4, SAT1, TNFAIP6, IGFBP2, GLRX, IL15, AZI2, DDX60, ELF1, EPAS1, CCL7, HOXD3, PNPT1, CTCFL, LMO2, PHACTR4, RAB20, PLSCR1, PIM3, CD38, CMPK2, EGF, DEPP1, KLHDC7B, ERAP2, TRIM25, IMPA2, ARHGAP17, TMEM62, SAMHD1, CLDN23, DCP1A, SHOX2, TLDC2, CRY1, SLC6A9, PUS1, ISG20, NUP50, GALNT3, HLA-F, IFI44L, CALHM6, N4BP1, SLCO5A1, LYRM2, EXT1, SSBP3, ZFPM2, NOD2, GBP4, UBA7, ISG15, CCDC184, MAP3K14, VEGFC, STX11, GAK, COMMD3, DDIT4, PARP12, TMEM106A, IL18BP, IFIT1, GSDMC, PLEKHA4, CD9, SCO2, TTC39B, OASL, PLA2G4C, MX1, TAGAP, DLL1, SP110, GCH1, MT1A, HLA-G, HK2, ERAP1, IFI16, PAX5, CGAS, XAF1, IL1R1, KCTD14, GUCY1A1, AXL, STAP1, OGFR, DEFB1, ICAM1, MAP2, HERC6, SAMD9, PSMB10, HPSE, TAP2, CX3CL1, RIGI, ZBTB42, RETREG1, RNF24, STARD5, MOB3C, RBMS1, GEM, ODC1, IRF1, FNDC4, TNFSF18, THBD, CASP10, CCR1, SLC16A4, EIF2AK2, RTP4, RBCK1, PPM1K, PSME2, IFITM3, CSRNP1, GJD3, NBN, TCF7L2, HERC5, NPBWR1, LY6E, CNP, ABL2, CA5B, STEAP4, MICB, PANX1, SSTR2, FNDC3B, RASGEF1B, ETV6, IFNGR1, GZMB, TMEM229B, SUN2, WARS1, MAP3K5, CDK18, BLZF1, SLAMF8, CREB3L3, CLEC4D, FAM111A, CEACAM1, ZSCAN12, TGFB1, PMAIP1, LIPA, APOL3, ARG2, IL7, GPATCH11, LRG1, RNF114, SP100, ANGPTL1, NMI, FFAR2, TLR3, IRF7, GTPBP1, TLR7, SAMD4A, PDGFRL, AQP9, NAMPT, CYTH1, AMPH, G6PC1, BMAL1, TREX1, FKBP5, IFNLR1, SLC26A4, FAM241A, MORC3, FYB1, BTN3A1, B3GALNT1, USP18, TYMP, GCNT1, ADAR, GIMAP2, BCL3, C3AR1, TLK2, HELZ2, IL22RA1, TLR2, IDO1, STOML1, F3, HDX, CASP1, ATP10D, TMEM255A, ANKFY1, MAX, GBP5, SLFN13, IFI27, PLAAT4, RGL1, MASTL, RBM43, IFIH1, PTAR1, PHF11, JAK2, TEX29, SLC25A30, PCDH17, IFI6, SLC15A3, ENPP2, HLA-E, GSDMD, TRIM22, TAP1, GTPBP2, PLAAT2, LRRTM2, ZBP1, HAPLN3, PIK3AP1, RFX5, FAM107A, MT1E, WHAMM, AIDA, DNAJC1, CES1, P2RX7, PARP9, APOBEC3A, MYD88, CXCL9, NEURL3, PSME1, MVB12B, HEG1, NT5C3A, CCND3, RPL22, KCNT2, SLC25A28, DYNLT1, CLEC2B, TNFSF10, CXCL11, TDRD7, CLCN5, FPR2, CASP7, PRAP1, MKX, BUB1, BTN3A3, CEBPD, GLYATL1, TENT5A, CD274, SLITRK2, TLR1, ACTN2, MAFB, KIF5C, CCDC92, CMTR1, BST2, DDX3X, MTHFD2L, TFEC, NOS2, CXCL16, ARHGEF3, ZC3HAV1, H2BC3, NCF1, SHFL, RORB, SERPINB9, CCL4, PDK1, ADAMDEC1, DUSP5, JUNB, APOBEC3D, PLA2G4A, KIAA0040, PXK, ZMYND15, PFKFB3, FBXO6, RUFY4, STAT1, APOL2, MCL1, GBP7, GPX2, CFB, ZCCHC2, CCL8, FLRT3, CD47, SAA1, TSPAN33, HESX1, FOXN2, SQLE, NDC80, APOL6, SCARB2, VCPIP1, TENT5C, TRIM56, IL20RB, ZNF385B, TRIM38, CD74, ADM, RASSF4, TESK2, NPAS2, SNN, AGBL2, USP25, IFIT5, TRIM69, PADI2, MYOF, PIK3R3, ENPP1, IRF4, AIM2, ALYREF, SERTAD1, NUB1, MLKL, HES4, RBM25, SLC1A1, SERPINE1, CD69, UBE2L6, CCL2, ARL9, RAB27A, TRIM5, FUT4, HLA-DOB, APOL1, IFNB1, PLIN2, DTX3L, PARP10, MOV10, IGFBP3, GRIP2, PAK3, ATF3, PTMA, C1S, HORMAD2, ASPHD2, PI4K2B, BLVRA, FLT1, BTN3A2, TMEM268, IFIT2, TNFRSF10A, H2AC19, TRIM21, PRAME, SIGLEC1, ERLIN1, ETV7, NFIL3, BIRC3, S100A8, NAPA, SQOR, WASHC4, CXCL10, MS4A4A, SPTLC2, CKB, B2M, VMP1, PCGF5, RAD9A, RXFP1, SPSB1, RTCB, RASGRP3, PSMB9, LAMP3, PSMB8, BATF2, TBX3, SMAD3, SLFN12L, ABTB2, JADE2, BTC
Column: EMS219322-supplement-Supplementary_Table_1.xlsx-Fig_1b-GeneName

Genes (13): BTNL2, BTN3A3, BTNL3, BTN2A1, BTN3A2, MOG, BTN2A2, CD276, BTNL8, ERMAP, BTNL9, BTN1A1, BTN3A1
Column: EMS219322-supplement-Supplementary_Table_5.xlsx-Sheet1-Gene

Paper: PMC7619554
